Paper: PMC7588063
Source: Rummagene, which extracts columns of genes from supplementary tables. Genes are given as human symbols even where the study used another organism, and not in the table's order.

Column: pone.0241125.s001.xlsx-Sheet1-S1_Table_Summary_of_positive_CD_marker_expressions_in_control_and_chemical_treated_immortalized-ADSCs
Caption: ADSCs and 21 markers in the chemical treated immortalized-ADSCs, which have been summarized in **S1 Table**  Summary of positive CD marker expressions in control and chemical-treated immortalized-ADSCs.(XLSX)  Click here for additional data file
Genes (21): CCR6 LAMP1 ICOS VCAM1 LAMP2 B3GAT1 CD164 CD63 ABCB1 NGFR TSPAN7 THY1 CD37 CD44 FUT4 FCAR TNFRSF13C C5AR1 CCR5 CCR3 CXCR4
